Paper: PMC31389
Gene lists read by software from the paper's tables and supplementary files (Rummagene). Names were converted to human gene symbols, whatever the organism studied; row order is not kept.

Column: 1471-2350-2-5.nxml--Gene
Caption: To date, nine Mendelian disorders caused by private "Romani" mutations have been described (Table **2**)  Mendelian disorders of the Roma caused by private founder mutationsCYP1B1GK1PKD2NDRG1SGCGCHRNEITGA2B
Genes (6): CHRNE CYP1B1 ITGA2B NDRG1 PKD2 SGCG
